Paper: PMC10663158
Source: Rummagene, which extracts columns of genes from supplementary tables. Genes are given as human symbols even where the study used another organism, and not in the table's order.

Column: 43018_2023_622_MOESM22_ESM.xlsx-Extended_Data_Fig_6e-mRNA_expression_fold_change
Caption: **Source data**  Numerical data (graphs)
Genes (7): AKR1C1, AKR1C3, CRABP2, CYP1B1, LPL, RARB, RBP1

Column: 43018_2023_622_MOESM2_ESM.xlsx-Table_1-_ScioCyto_array-Protein
Caption: As proinflammatory cytokines have been shown to upregulate Notch ligands, in particular JAG**1**  Supplementary Tables 1 and 2
Genes (31): ALCAM, BTLA, CCL1, CCL15, CCL2, CD22, CD28, CD36, CD47, CD53, CD58, CD8A, CSF1, CSF1R, FGF2, GDF2, GRN, HMGB1, IL15, IL16, IL17C, IL1R1, IL1R2, IL22, IL23A, IL3, IL34, PECAM1, TGFB2, TLR3, TNF
